Paper: PMC5094906
Gene lists read by software from the paper's tables and supplementary files (Rummagene). Names were converted to human gene symbols, whatever the organism studied; row order is not kept.

Column: v1.xml-Table_3-S_vs_F_ER_HER2
Genes (13): AKT1 DUSP4 EGFR ERBB2 GAB2 L1CAM MYH11 MYH9 PTK2 RAB25 SERPINE1 SLC16A4 SLC1A5

Column: v1.xml-Table_4-S_vs_F_ER_HER2
Genes (13): AR AXL CDH1 COL6A1 GATA3 HSPA1A MAP2K1 MYC MYH9 PREX1 RB1 ROCK1 SOD2
